Paper: PMC12801799
Gene lists read by software from the paper's tables and supplementary files (Rummagene). Names were converted to human gene symbols, whatever the organism studied; row order is not kept.

Column: 40001_2025_Article_3640.nxml-Table_1-Primer
Genes (6): SP1, SCG3, SYP, CDH3, ESR1, CHGA

Column: 40001_2025_3640_MOESM1_ESM.txt--Supplementary_Table_1_DEGs_of_GSE76894
Genes (240): C9orf152, SLC34A2, MCHR1, KBTBD12, KCNMA1, PDE10A, DUSP26, PRPH, KLHDC8A, ACMSD, LOC728392, RXRG, BEST3, C14orf132, SLC2A2, UBE2QL1, LRRN3, SCGN, KCNN2, ERO1B, INSYN1, FOXA1, KCNC1, FGF13, DCX, STMN2, TUNAR, SH3GL2, PPP1R1A, PTPRN, ELFN1, G6PC2, SPRR1A, TAGLN3, DDC, RBP4, MTUS2, RIMBP2, CREB5, SAMD3, BEND6, ACKR3, CLDN2, PKHD1, CAPN13, CHGA, ALK, ILDR2, RFX6, SVOP, NAP1L5, PIP, KISS1R, NTNG2, TRIM9, RAB3A, DACH2, FAM124A, MXRA5, KRT222, CPLX2, FGG, ZNF233, DOCK3, PDZD2, ELAVL4, ADCYAP1, GAS1, DAPL1, KCNH8, COL12A1, KIRREL3, NAALAD2, ROBO2, FAM133A, FAM107A, DNAI1, MYT1L, SLC4A8, CPNE4, LIN7B, CDH3, STEAP4, SYNGR4, ACVR1C, RGS7, LRRN1, CFC1, RALYL, GRIA4, TMEM132D, ARHGAP28, CTNNA2, SYT4, GRM1, TFAP2A, TMEM63C, FBXL16, SLC30A2, FXYD2, FNDC5, SLC17A6, PPM1E, PPY, ASCL2, ERFE, IRX3, CACNA2D2, MEX3D, APCDD1L, CDK5R2, DHRS2, RAB26, SYP, DPP6, PSTPIP2, PCSK1N, CYP27B1, TMEM217, ZCCHC18, C22orf42, CALB2, CLIP3, ANKRD34C, SOX11, FOXC1, SLC6A17, CCN2, NCKAP5, GLP1R, CXCL12, JAKMIP3, MS4A7, CHL1, KCNQ3, NAT16, NSG1, MAGEL2, CRP, CRYBA2, ZPLD1, GPM6A, TGIF1, ABCC8, SNCAIP, CACNA1B, PIR, RASD1, RTL5, PCSK1, KCNG3, HTR3A, CX3CL1, CDH18, FGA, ACP3, LRRC10B, FAM222A, CRMP1, VAT1L, TMEM108, NIM1K, GALNT14, GDAP1L1, HOPX, PCP4, GIPR, MAGEE2, DDX25, PLCXD3, L1CAM, SPAG6, TMEM200A, RAG1, ANKRD36C, NPC1L1, UNC80, MAP1A, HRK, IAPP, HNF4G, GPD1, CLEC5A, CHODL, SLC5A1, BMP5, HAPLN4, LINGO2, TPBG, RPH3A, TMEM132B, ANXA6, SMAD9, GPR158, SLC16A7, SEZ6L, SLC16A9, CLDN1, ZNF704, CIITA, RGS9, IL1B, CABP7, ESR1, WNK4, UCHL1, SCG3, KCNA5, ZNF540, THBS1, FFAR1, CDH17, IL17RD, ASB9, JAKMIP1, NR0B1, DYNC1I1, BPIFC, TNR, PRR18, STX1A, LMO1, HMGCLL1, STXBP5L, CFAP95, UNC5D, WSCD2, LBP, EEIG2, SLC6A16, FFAR4, SEPTIN3, GRIN2D, PRF1, HHATL, PIPOX, KCNJ6, INA, RAB3B, SV2A

Column: 40001_2025_3640_MOESM5_ESM.txt--Supplementary_Table_5_MCC_score_of_PPI
Genes (72): SYT4, TMEM108, SCGN, CFC1, KCNA5, NR0B1, ELAVL4, PPY, BMP5, GRIA4, ABCC8, FGA, ANKRD34C, RFX6, FAM107A, KCNMA1, RPH3A, DDX25, TAGLN3, DPP6, KCNJ6, CDH3, RAB3A, FFAR4, LMO1, STMN2, UNC5D, RXRG, GPM6A, LINGO2, CLDN2, STXBP5L, ELFN1, DCX, ESR1, NAP1L5, ALK, CDH18, PPP1R1A, MYT1L, ACVR1C, CRYBA2, SV2A, RGS9, CHGA, FXYD2, PTPRN, CLDN1, RAB3B, DYNC1I1, RGS7, INA, KIRREL3, SPAG6, SH3GL2, PCP4, KCNH8, CDK5R2, KCNC1, FFAR1, SMAD9, CFAP95, SCG3, MTUS2, RALYL, G6PC2, L1CAM, SVOP, CYP27B1, UCHL1, TFAP2A, SYP

Column: 40001_2025_3640_MOESM6_ESM.txt--Supplementary_Table_6_GeneMANIA_database_predict_results
Genes (65): PTPRN2, RIMS2, UBE2I, SYTL5, ALK, SYT1, VAMP2, RBM10, SVOP, MAGI2, STMN2, RAB3C, RGS20, ELAVL2, RPH3A, SYTL4, CBLN2, CDK16, CELF6, PTPN5, RAB3B, PTPRS, CELF1, SYT4, MAPK8, CHML, UCHL1, OPRM1, PTN, RAB3D, ABCC9, JAK3, MAPK9, EPHB3, EPHA1, CELF2, RABAC1, PPY, MDK, ELAVL4, SCG3, RABIF, CELF5, SV2A, RPH3AL, ENSA, CHGA, ATP6V0C, SRCIN1, TAGLN3, SHC3, MIF, PTPRT, RAB3IP, ABCC8, SYP, PTPRN, MAPK10, RBM23, GPM6A, RAB3A, RGS6, EPOR, NEDD8, LTK
